Source: Rummagene, which extracts columns of genes from supplementary tables. Genes are given as human symbols even where the study used another organism, and not in the table's order.

Genes (5): PIK3R1, RELA, GRB2, CBL, NFKB1
Column: TODENTJ-4-67.nxml--Periodontitis
Caption: **2**  Leader Genes and their Established or Putative Role in Periodontitis and Human Heart Ischemia. NFKB1, the Shared Leader Gene is Represented in BoldGene SymbolTP53NFKB1BCL2MAPK3MAPK1SRC

Genes (6): BCL2, TP53, MAPK3, SRC, NFKB1, MAPK1
Column: TODENTJ-4-67.nxml--Unnamed_3
Caption: **2**  Leader Genes and their Established or Putative Role in Periodontitis and Human Heart Ischemia. NFKB1, the Shared Leader Gene is Represented in BoldGene SymbolTP53NFKB1BCL2MAPK3MAPK1SRC

Paper: PMC2945006
